Source: Rummagene, which extracts columns of genes from supplementary tables. Genes are given as human symbols even where the study used another organism, and not in the table's order.

Genes (30): ACACB, AKAP9, CCDC92, CRK, DLL1, DSC2, DVL3, EEF1AKMT2, GLO1, GRIK1, GSR, LACTB, LGI4, LRRC17, MAPK14, NOP9, PNPLA3, PTPN7, PUDP, PUM2, RHOD, SAXO6, SETD6, SLC2A1, SLC6A17, SMCO4, SPG21, TPM4, VRK2, WNT2B
Column: ol-14-03-3487.nxml--Gene_symbol
Caption: CRC. A total of 33 transcripts were sense sequences and 39 were antisense sequences (**Table III**)  Top 39 antisense transcripts differentially regulated between blood cells from patients with stage I/II colorectal cancer and healthy volunteersLOC732271LRRC17HDHD1DSC2NOP9SPG21WNT2BGRIK1RHODVRK2LGI4MAPK14LOC642337DLL1LOC732276PNPLA3LACTBATP5EP2LOC283804LOC729333METTL10SLC2A1PUM2C20orf66TPM4LOC645280LOC647757GLO1SMCO4SLC6A17DVL3ACACBAKAP9CCDC92MDM1GSRPTPN7SETD6CRK

Paper: PMC5587960
